Paper: PMC7192845 (part 1 of 2)
Gene lists read by software from the paper's tables and supplementary files (Rummagene). Names were converted to human gene symbols, whatever the organism studied; row order is not kept.

Column: 41375_2019_659_MOESM2_ESM.xlsx-Table_S1-Table_S1_Genes_targeted_by_guides_depleted_in_both_DMSO-treated_and_OG-86-treated_Day_18_samples_versus_Day_0_samples_FDR_10
Caption: gene [11]. Prior to use, uniform library sgRNA representation and complexity was confirmed (Fig. **S1**)  Supplementary Tables
Genes (365): IPO13, RPL37, SPINK13, MSTO1, GTPBP4, UTP15, SPC24, SARS2, USO1, DTYMK, LARS1, NRBP1, IDH3A, PFN1, SF3B1, NUDT21, UBE2M, TM9SF3, PTPMT1, GLE1, RPL38, NELFB, NOP16, MED8, PRMT5, BCAS2, EXOSC6, SPI1, PSMC2, COX7B, RPL19, POLR3B, TRAPPC8, SF3B2, NUP93, MRPL54, RHOB, CENPL, MRPS14, RAN, MRGPRF, ADAM9, CHMP6, GPX4, KIF9, TOP2A, PISD, MRPL34, RPS13, UBL5, CHEK1, CTR9, GMPPB, EIF2B2, LTV1, IPO9, C16orf89, PSMG1, TEN1, CDK1, RPS3A, FAM221A, TAF1C, PHF12, SLC7A6OS, UTP25, TMEM126A, COPS5, PPP4C, GINS3, MRPL24, OSMR, CRCP, POLD3, PHB2, IMMT, NSUN4, CIAO2B, ARFRP1, ORAI1, CAD, RPL34, VCP, SNAPIN, NAA38, RPS2, MTHFD1, MFSD2A, PELO, SNRNP70, RPL23A, RPS11, SMS, YARS1, NCBP1, PPIH, PCNA, TBL3, DDX6, LETM1, SLC38A1, LRRC37A2, KCNQ4, NAA25, POLR2I, SMC5, HNRNPC, MRPL39, SEC61B, HSPA8, RPA3, ECD, SMC1A, RAD50, EMC6, ALDOA, TRIAP1, LONP1, NAA10, PES1, EPRS1, SMARCB1, RFC5, DUT, CHAF1B, RBX1, RPLP0, INTS13, HCFC1, PWP2, MGAT4A, ADAMTS16, MICOS10, CYCS, ASH2L, TOMM22, YBX1, RCC1, SRCAP, RPS25, NDC80, RPL36AL, MED7, POLR2D, RSBN1, RAD9A, VPS35, LIAS, ELP3, CDC7, COPE, NARS2, FDX2, CENPM, USP17L15, MZF1, RPS28, DHX29, GAPDH, ZNF684, SNAPC2, RPL23, THOC3, RBM17, NFS1, EIF2B1, WDR3, GET3, RAB34, CPSF3, STIP1, NOTUM, PSMB3, KATNB1, TRIP13, ELP6, KNL1, CTDP1, PRC1, NHLRC2, MARS2, ACTR6, CCNB1IP1, CNOT3, MAK16, PDCD11, CAPZB, COQ2, CENPW, RNPS1, PRPF8, NRDC, RABL2A, ATP6AP2, CAP1, RANGAP1, FDPS, SLC38A2, DDX41, EIF3K, MED30, WASHC1, PSMG4, DARS1, POP5, MINDY1, SSU72, NCAPG, RPS24, METTL1, TPI1, RPS4X, NEDD1, ACOD1, NEMP1, BLTP2, HJURP, NUTF2, PPP2CA, ATP6AP1, GDF7, HSD17B10, GBP4, RPL13A, GFM1, SCO2, NOL10, KPNB1, RPL32, DHX15, TSR1, MRPL9, PSMC3, BIRC6, PPP1CB, NPLOC4, GPN2, BORA, SNRNP25, AIFM1, GTF3C1, RPS23, PPP4R2, NUP85, RPL7A, TRIT1, MFN2, RPL18A, SLC9A6, NLE1, PFAS, PSMD1, EIF3I, PMM2, ELOF1, PDE4DIP, RPL3, EXOC6, ATP6V0C, MCL1, PPIL2, CTC1, SART3, EXOSC8, ANAPC5, RPL30, MVK, RANBP1, CEBPA, CSTF3, PLK1, AARS1, RBBP4, TAMM41, TAF1, GPN3, TRMT61A, ORC6, ATP6V1B2, CTCF, DHODH, TP53RK, ZNF707, CDC16, RPS19, AP2S1, MTCH2, SPDL1, MAFG, ALG14, H2AC20, COPA, PFDN2, AHCTF1, ABHD18, NSUN7, UROD, COX15, AK6, LSM11, RNMT, NOP10, CHORDC1, TAOK1, BUD31, SSX1, IMP4, PPCDC, POLR3K, RPL13, NAA30, ORC5, EXD2, ESPL1, MMS22L, PRPF3, RELB, SMU1, CCNA2, COPB2, CIMIP2A, RNF113A, XPO1, PCF11, RUVBL1, DMAP1, MRTO4, NRF1, VMA12, TIE1, SAP30BP, WDR1, RPL36, CDIN1, ALG2, TRAPPC1, EXO5, SCD, NAGK, DDX21, OR4B1, ADTRP, KAT5, CCND3, RPS15A, HINT1, SLC39A7, NBPF1, NUCLEOLIN, ATP5PO, MRPS23, PSMA6, SS18L2, KIF4A, POLR1C, NSMCE2, RTCB, SCMH1, NIP7, RPA2, SRSF2, MRPS21, AFG2B, RPL15, SMARCD2

Column: 41375_2019_659_MOESM2_ESM.xlsx-Table_S2-Table_S2_Expressed_genes_with_guides_depleted_in_OG-86-treated_versus_DMSO_vehicle-treated_control_cells_Day_18_FDR_10
Caption: gene [11]. Prior to use, uniform library sgRNA representation and complexity was confirmed (Fig. **S1**)  Supplementary Tables
Genes (44): DCAF7, FBXL19, RREB1, RING1, MYO18A, AKT1, DBF4B, IRF2BP2, RRAGA, XRN2, CDC7, PSENEN, JARID2, KAT6B, OTX1, WDR24, GPAT4, SEPHS2, GPX3, SQLE, HEYL, UBE3D, MLST8, FASN, ALDOC, POLR2C, EPHA1, KAT6A, LAMTOR2, KCNQ4, GFI1, HOXA13, PEX1, PDCD2, CITED2, TADA1, DSE, FEN1, PEX2, EIF4H, PCGF1, INO80B, UBFD1, FANCL

Column: 41375_2019_659_MOESM2_ESM.xlsx-Table_S3-Unnamed_1
Caption: gene [11]. Prior to use, uniform library sgRNA representation and complexity was confirmed (Fig. **S1**)  Supplementary Tables
Genes (1152): EIF5AL1, TLCD3A, TNK2, CHPF, ADCY6, USP2, LSP1, B3GALNT1, SLIRP, CA14, MSMO1, LTB, DMPK, EIF2AK2, MANF, HPSE, NME4, CLIP2, MAP1LC3A, EVL, BCAM, FLNC, CD1C, ARHGAP26, SOD1, DENND3, PIM1, MEFV, IFIT1, XBP1, HES1, NFAT5, SLC25A32, OTOF, MCRIP2, OAS2, ADAM15, AMIGO1, SLC19A2, JAML, UQCC2, FFAR2, TRIM6, SOWAHC, SLC7A2, ARHGEF25, NT5DC2, COLGALT1, PKMYT1, SMIM10, PAQR8, SOX18, CAPN2, N4BP2L1, PSAT1, HMX3, EIF4EBP1, LFNG, TRANK1, MRPS34, TMEM109, C1RL, RIGI, RBCK1, AKAP1, SNCG, SLC2A5, DHCR24, CYP1B1, WNT10B, LSS, MRPS2, SNX21, LAP3, CLN6, TFAP2C, DHCR7, ID2, FPR2, ZIC5, H2BC5, FCAR, NRIP3, PREX1, CTSB, IL1B, CDA, KLHL5, SLC6A6, HSPE1, PIK3R5, SLC2A1, PLEKHA4, DMWD, TMEM97, CFP, MYD88, ZSWIM4, ALG3, GPAT3, CDC45, RBFA, C3, FARSA, HELZ2, SDF2L1, CDK5R1, CD14, NIBAN2, SERPING1, IFI27, DENND11, EBNA1BP2, EPB41L3, ZNF117, LILRB4, H2AC25, JAK3, GATA2, SYTL1, IL1RN, AHRR, GAS7, GCSH, ABCB10, LGALS9, DGAT2, SYNPO2, FCRLA, ATP5MC1, LPXN, UQCC3, TONSL, TMEM147, MSC, CAMKV, SLFN5, NEIL3, ELK3, DDN, SLC25A10, RSPH3, DLX3, TRIM25, FAM216A, SEMA3G, SPATC1L, NSMF, SPATS2L, TNFRSF10B, IGFLR1, POLR3H, AXL, DEFA4, NUMBL, BATF3, SLC15A3, PLXNA3, QPCT, TBC1D30, PRRT4, CYTH1, SLC17A9, HADH, SERTAD1, TNFSF10, XPOT, HOXD13, RIOX2, RIDA, CCDC92, SKP2, UCK2, TRIM56, GRN, TMEM119, IRF2BPL, MYBBP1A, SRGN, SLC19A1, FARSB, NPY, GMPS, RHBDF2, B3GALT4, CTTNBP2NL, CYCS, MTARC1, CRELD2, CDK18, ZNF692, MYBL2, BBC3, SLC31A1, DDIAS, CCR7, RAB42, CACNA2D4, PFKM, ADA2, TIMM21, HSPA4L, RUMY3, CHMP5, CTSS, TRIM22, ORAI3, CDCA7L, CHAC2, LYAR, H3C10, LDHB, IFT57, NAGK, RNF213, HSPH1, SLC36A4, NRN1, TOR1B, NLE1, NCS1, ZBED3, ANXA2, NAB2, CCT7, REC8, CPNE7, CCL3, IGSF6, SHISA5, MRPS12, MMAB, PAG1, RTL8B, CD276, RNF135, THAP4, RRP1, P2RX7, ATAD3B, PLSCR1, C5AR1, AEN, GPD1L, CENPV, TSR1, ABCA7, TIPE1, MAP6D1, SH2D3C, NR3C1, PSMB9, RPS10, ZSWIM8, ALAS1, AGRN, NKX3-1, CISH, ZNF544, DCUN1D5, H6PD, TREM2, H2AC11, ZNFX1, FOS, TNS3, MFAP4, AHNAK, MTSS2, BHLHE22, IDI1, H2AC6, FAM162A, SLC7A7, GLIPR1, CXCL16, MPEG1, FAM90A1, CYP4V2, GARRE1, BMPR2, CTSG, LILRB1, EPHA1, FDFT1, TMEM176B, TRAFD1, CYP2S1, APLN, PIK3IP1, DNASE2, CD86, AGAP3, SLC35F6, PRTN3, NCLN, B4GALT2, ISOC2, EFNA4, DCPS, DHX58, VDR, EIF5A, CD101, CRLF3, ZNF584, SORT1, NANOS1, BAG2, SGSH, ABTB1, LILRA6, CCL2, FZD2, GALM, SPRY4, IRX5, SLC40A1, GHRL, IFI35, IFIT5, DUT, HECA, FBXO21, DESI1, FLNB, PRKAR2B, KCTD11, S100A12, GBP4, CLDN23, CCDC88B, SAMHD1, GBP1, ABHD4, MYO1C, TYRO3, NOTCH1, FRAT1, CD84, PPP1R1B, BNIP3, MTFP1, RPS26, HSP90B1, RNF130, ICAM1, C19orf38, VDAC1, UBE2T, SNRPF, HLA-DMB, FUT7, LYZ, SLC39A4, STAT2, SLC25A1, MPHOSPH6, RIPK3, IARS1, DYSF, CXCL10, SNAI1, SMS, LINGO3, PPP1R15A, NCF1, DAPP1, VMAC, PCYT2, VCAN, AMN, TRAP1, IL10RA, IDS, RRM2, PECAM1, MOV10, ADAR, TNFAIP3, CCDC86, CR1, SRD5A1, CHST4, RLIG1, SLC12A6, PLEC, HSD11B1, CD1A, RGS16, LMNB2, CILP2, ATOSB, GBP3, PML, NQO2, AURKAIP1, PHGDH, MYB, PGAM5, SRPK1, L1CAM, CDC6, H2BC21, CMTM3, OAS3, GPATCH4, KLF4, SLC29A1, SIGLEC1, BCAR1, IPCEF1, PLAUR, SAMD9, LPAR2, HACD1, MLC1, BRIX1, EBP, GABARAPL1, APBB3, CMYA5, KCTD12, N4BP1, GPR162, TSKU, NQO1, ZFP92, MCRIP1, TLR6, KBTBD11, PPP1R27, FJX1, EGFL7, EGR1, SFXN1, PREB, UBA7, RBM47, PPP1R14B, STAT1, BARX1, CERCAM, ADORA3, SQLE, GPI, LY6E, HMOX1, TEP1, EBPL, HFE, SLC1A5, RTP4, DYNLT3, NEUROG3, RCBTB2, RASL11A, FZD8, GNL3, SH2D4A, ACACA, MLNR, GGCT, FABP5, TBX2, CARMIL2, CXCR4, IFNGR2, AHSA1, PUM3, SLC29A2, CLK1, GALE, CTSO, PGAM1, SLC27A1, IMPDH1, MRPL21, CKS2, ERFE, ISG20, EGR3, HMGCS1, MRPS15, KCTD15, MINDY2, HSPA8, CDC42BPB, AMIGO2, KRT81, PADI4, CENPW, ECE2, ALDOC, EXO1, GPR18, IRF1, PTGES3L, ATP23, ST3GAL4, CAT, A2M, SCD, PPAN, APOBEC3F, METTL26, MRTO4, IMP4, FABP3, SLA, NUCB2, CGREF1, APOL2, GPR84, MOAP1, TLNRD1, SNU13, ITPRIPL1, LTA, SAT1, MRPL12, GINS2, BTG2, TYMP, SFXN2, CEACAM6, SAT2, CTPS1, E2F8, USP3, MPO, FCN1, RUNDC3A, MAP2K1, IFI6, DENND5A, WDR45, NAMPT, SYNGR1, ADAMTS1, SLC16A5, ANXA2R, SLITRK5, LSM7, ADRA2C, FGD2, MX2, TRMT61A, SNX20, SLCO4A1, ZCCHC2, MMP15, HSP90AB1, TNFRSF13C, STAR, SP110, METRN, METTL1, TSPOAP1, CD1D, NOP56, CCND1, OLFML3, SFXN4, PNMA6A, GLRX, BRI3BP, RPL39L, GAMT, XAF1, SMAD7, PUS7, SEPTIN3, SQSTM1, RBM14, CACYBP, H2AZ1, PFAS, GBE1, SLC43A1, TAGAP, RET, ID1, MMP14, DCXR, SAMD9L, WDR18, PLPPR3, CDCA7, FBXO6, FNDC10, PHB1, TLCD1, PTDSS1, ELANE, BST2, FKBP4, IFI44L, ITPRIPL2, CLSTN3, SPTLC2, NLRP12, H3C6, LACC1, ANXA5, TMEM177, PTGIR, APOBEC3G, OPN1SW, GEMIN4, NRARP, SLC22A16, HDAC7, SLC7A11, PLPP6, PARP9, ADAM28, PLEKHO1, RFC3, TMEM106A, SCARB1, ANXA6, TMEM92, ADCY7, LGR4, HLA-E, CKB, INPP5K, DYNLT1, UTP4, APOBR, NCOA3, LTA4H, DDIT4L, FN1, PPAT, FADS1, EMP1, FCMR, ADGRE2, BTG1, PSMG1, COQ3, CDIP1, OPTN, IFRD2, IFITM2, OASL, ITGAX, INSIG1, WDR12, NTHL1, CUTC, LRRC25, ADAM8, SLFN12, GPR82, PLAGL2, TPI1, RCC1, SGCB, IFI44, FAM111B, NPM1, MVP, BIRC3, MRPL18, CLUH, PA2G4, DUSP9, CRISPLD2, PIM2, NOP16, MRC2, DTX3L, MRAS, UBXN8, LONP1, HOMER3, TP53INP2, CSE1L, JUN, MTHFD1, ZNF703, SAMD8, TTLL12, RCOR2, NES, HP, TIMM50, BIN2, KCNK5, LRP1, ACAT2, ARSA, C1QBP, WDR3, ERLIN1, NRP1, LRRC34, STC2, RAP2A, RRAS, UPP1, ICAM3, C3orf80, RNF19B, NFKB1, CAST, OSCAR, SLC5A6, SKIL, RBM43, MPZL1, UNG, TCN2, NUDC, XRN1, TIMCC, FSTL3, FCGR2B, MEF2A, JAG1, CMTM1, NUCLEOLIN, RTL5, BDH1, BOLA3, MEIOB, HLA-DMA, SNRNP25, CALHM2, CYLD, RPUSD1, BCAT1, PDSS1, OCSTAMP, BCL7A, CD248, FLT3, NUDT8, RRP7A, TPM4, MARF1, SLC43A2, CD40, PTPRE, TNFSF13B, FUCA1, ACVRL1, SGPL1, LPO, NCR3, ZFP36L1, AQP3, ACAD8, AK2, ENHO, FBRSL1, LACTB, DUSP2, FKBP14, ARL4C, CD320, NCOA7, RAB13, NIP7, TAP1, LAPTM4B, P2RY6, BLTP1, SP140L, IRF7, LMBR1L, KIAA0513, TXNIP, RPF2, TMEM121B, MNDA, MYOF, TNF, NR2F2, CDK4, P2RY2, CARNMT1, CENPM, LILRB3, FDPS, SEPTIN5, NSDHL, TPBG, ACOX2, LPCAT1, TFEB, ZCCHC24, MS4A3, SUN1, VLDLR, TCF3, TMEM243, NME1, PHF11, SP100, CDK20, CMTR1, GJA3, ARHGAP27, MARCHF2, RRP9, DIRAS1, SOCS1, PLD2, GPR34, NFKBIA, PAICS, LAS1L, LILRA5, RUVBL1, IRX3, STX11, MMRN2, TLR2, BEX1, FPR1, HSP90AA1, THY1, GAB2, TMEM161A, HSPB1, AGPAT5, NOC4L, DHX33, CYBB, MEIS3, TRIM21, OPRL1, KLF2, PHLDA1, ASPNAT, RTL3, DDX60L, LNPEP, RABEPK, RIPK1, IFI16, CHCHD2, IFITM3, NOCT, MEX3A, NETO2, POMGNT2, CCR1, BCL3, YPEL3, ENO1, CSRNP1, HK2, RSAD2, GCAT, RELB, TBC1D17, EVPL, PYCR1, HSPD1, IRF2, CD9, LONRF1, G0S2, DNAJA4, MRM1, RESF1, VASH1, MRPL3, CCL3L3, H2BC17, ATP1A3, TNFRSF14, POLR2I, SLC38A5, SECTM1, FASN, SHFL, PPM1K, LIMD2, SLC25A15, ZNF217, RANBP1, LGALS3BP, PTPN22, ADAT2, CNN3, H2AC13, SLC16A6, MILR1, GPR65, GPX3, TUBA4A, FGFR4, AMER1, C2CD4C, ADISSP, LY86, POLR3K, PHYKPL, CALCOCO1, TGFB1, RAB7B, BEND3, NHP2, TRIP13, USP18, GSTM3, EEF1AKMT1, HBP1, CHST2, TFRC, SUCNR1, STARD4, SLC39A8, APOL6, GAB3, UBE2L6, EHD4, RICTOR, FOSL2, STX7, PITX1, YPEL5, HYOU1, LDHA, SPR, ANKLE1, DIPK1B, STS, MCM10, GIMAP4, RTN2, RASGRP2, MT1G, OSBPL11, SORD, POLD2, UAP1, GAR1, LAMP5, CLTCL1, IL2RG, FMNL1, MMP19, KLHL24, MIX23, FTH1, DLX2, ID3, ALDH18A1, AHNAK2, SLC2A6, TDRD7, PRDX1, TMEM87B, PLD6, PARP12, PYCR3, DNAAF9, LRP10, JUP, SREBF1, PRDX4, FMNL3, EBI3, NOLC1, RSRP1, NEK8, TRIM69, HERC5, RIN3, WT1, ATP1A2, DUSP6, DLL1, STOML2, ETS2, ADGRA2, MX1, SLC16A1, NFKBIZ, BMP8B, ITGAM, MYBPH, IFITM1, ATAD3A, ZNF641, ITGB7, ZNF850, LAMB3, TIMM13, UBALD2, CPPED1, SIGMAR1, DNAJB2, SYT11, TUBB4A, SERPINA1, NPM3, TMEM176A, PM20D2, IL4I1, RUVBL2, FBL, CIMAP1B, ENTREP3, GAL, PLAU, DVL1, NEFH, IRF8, PDE1B, HSH2D, RYBP, GEMIN5, CCDC69, SLC10A4, PRDM1, SEMA3F, TRIM26, KLHL23, SCARB2, PODXL2, APOL1, OAS1, NDE1, DCTPP1, HCK, GALR2, TRIM38, PARP14, MVD, TMT1A, GPR68, TOMM40, ARRDC4, IL27RA, RUBCNL, SNRPG, CASS4, C3AR1, TEDC2, VAT1L, EPHB3, B3GNT5, BATF2, NEK6, HSPA5, HILPDA, MOB3C, HACD3, ANO8, MAFB, STIP1, CLIP1, LRRC59, SCPEP1, ODC1, POLR1G, C3orf62, AKR1C1, SHISA2, DPH2, RUBCN, NOC2L, HPDL, IFIT3, CGB8, KATNB1, HSPA9, PARP10, ZMYND19, PNRC1, BEX4, FADS2, MVK, RHBDF1, SRM, SLC39A14, HSPBP1, S1PR5, IER3, CDC42EP1, CDC25A, MYC, FAM8A1, MIDEAS, HMGA1, KLF6, IDH1, IFIT2, PACSIN3, NFKB2, NKD2, ELOVL3, EEF2KMT, HERC6, WDR4, ALDH1B1, EPSTI1, IMPDH2, ZC3H12D, RGL2, RPP40, NFKBIE, TEAD3, ALYREF, AOC1, DDX60, SLC37A2, CALR, STEAP3, TMEM126A, GNA12, DTX4, TLR1, TRIM8, CHCHD10, GATM, PRDX2, POP7, IFIH1, RNASE6, IL6ST, CMPK2, DKC1, PTGER2, OXCT2, PI4K2A, ISG15, BCL6, RAC3, GBP2, THRA, POU2F2, REEP6, ABI3, STAT5A, CAPG, BOP1, SLC6A8, MS4A7, TCP1, SIGLEC9, BMF, ANXA4, SERPINB8

Column: 41375_2019_659_MOESM2_ESM.xlsx-Table_S4-Table_S4_Gene_sets
Caption: gene [11]. Prior to use, uniform library sgRNA representation and complexity was confirmed (Fig. **S1**)  Supplementary Tables
Genes (565): PLAUR, CD276, TYROBP, FCER1G, MTMR6, CTSS, GABARAPL1, AFAP1L1, PXYLP1, ADM, ALDH1A2, LPXN, NRROS, SLC25A20, DCSTAMP, SETD4, NES, CALHM2, BTG1, YBEY, BRI3, TBC1D2, SMIM29, WHRN, GSN, WSB2, TCF4, IL1RN, P2RX4, NCOA3, ETHE1, CD82, FKRP, SLC7A7, DUSP5, PPARGC1A, COMMD7, ADAP2, USF2, FAM76A, SPIRE1, ADPRH, CD52, SPSB1, ALAS1, EMP3, ATOSB, TLE3, GPC4, PFDN4, MELTF, SOX4, ABL2, CSTB, ZMIZ1, DNASE1L2, GSTO1, CTHRC1, EFNB1, HS2ST1, CYP19A1, STIP1, ABHD17A, GPC1, BMP2K, FERMT3, LAT2, BIN3, STX1A, ATP8B2, IFI16, CTSD, CAMK2B, ARMC9, CPNE2, GSG1, STK38L, FHL2, CAMK1, TGM2, CEBPB, SH3GLB1, CXorf38, GLIPR1, CD109, LDLRAP1, PI4K2A, CAPRIN2, PLEKHA2, CD1B, LIMS1, IL7R, SH3RF1, FMNL1, GNPDA1, CLK4, IER3, MSRA, AGPAT4, SH3BGRL3, ATF3, CCDC107, PITPNC1, CTSA, SHC4, DHX35, ZFP36L1, GNS, ARHGEF3, EGR2, GPM6A, ITGAX, INPP5F, CDKL3, PSEN2, CYTH4, RASA1, LSP1, MAFF, ELMO2, MYO6, UNC5B, SUSD6, PARP9, RGCC, FAM20C, SPRED2, ACKR3, ATP1B3, NR3C1, ACSL1, TMCC2, PHLDA1, ZNF425, RABGAP1L, RAB13, PTGS1, DUSP8, ARRB2, DUSP14, DLGAP4, TRIM9, PRR16, PPP1R15A, SYNJ1, ITGA11, AMDHD2, TBL2, RHOQ, SERTAD1, ULBP2, IFI30, TAB1, CRABP2, TLN2, TEX2, MAST4, MMP14, PLCB2, MFSD6, FBXO32, RAP1A, CASS4, NIBAN2, FABP5, SH3PXD2A, SLC38A7, CYFIP1, ITGB1BP1, SLC31A2, KCNN4, RABEP2, NQO1, PEA15, ATP6V1F, DDIT4L, LRRC8A, SERTAD2, MINDY2, ABHD2, TNNI2, MGAT4B, TNS1, PAX8, GNLY, FKBP15, GRIK5, HAVCR2, TMSB10, FOXO1, ITPKB, BCL7B, PCSK5, WASHC4, CAB39L, RNF166, TUBB2A, BTG2, ADO, TLR6, VASP, CTSB, SRPK2, CD63, MAMLD1, PPARG, HRH1, PLA2G15, ME3, LDLRAD4, IFNGR1, PARP12, CLN3, GPR65, CDC42SE1, BBOX1, ZCCHC24, SIPA1L2, SDC4, ITPRIP, BAIAP2, CBLB, CLDN3, ZSWIM8, STK10, EVI2A, PSAP, AGAP3, MCOLN1, CLTC, PDGFC, ACVR1, IL4I1, FLT4, ETV5, GPR88, NDST1, LASP1, TUBA8, TPST2, TPD52L2, RAET1L, ASB1, ITGAM, NOP10, FERMT2, GAL, TMEM158, RFTN1, CFAP36, UTS2, ITGB5, CLK1, ANGPTL6, CFAP46, IL1A, PACSIN2, TNS3, RGS16, FAM234B, CTSO, CD81, IQGAP2, TPSAB1, FA2H, HBEGF, FGGY, FTH1, MYEOV, HERC6, HAS3, PIM3, MXD1, TSC22D1, NPTXR, NRP1, MALT1, MBP, PDXK, LMNA, NAB2, C5AR2, EPSTI1, HPCAL4, PCSK6, CD53, CDK5RAP2, SEL1L, DUSP4, SLAMF7, S100A6, CDK5RAP3, SLC17A9, NEDD4, CARD19, OR51S1, CUX2, TTYH3, PCDH7, UBR4, FAIM, PLD3, IL4R, FMNL3, TNFRSF21, STK32B, TTL, EID1, SLC6A6, TRIM13, SMCO4, DNAJB5, CD9, A2M, LMO4, HECA, PPP1R11, PLA2G4C, FPGS, FMOD, ELOVL1, UBFD1, BCL2L1, PPIF, MAP3K14, ENC1, AGRN, SLC11A2, TUT7, ATP6V0B, MSR1, HMGA1, ITGB2, XPNPEP2, BTNL3, IKBKE, APOC1, MMAA, HM13, KIFC3, ZNF706, HOMER1, GLS, ANKRD33, FNIP2, RPS6KL1, CNIH3, RAPGEF1, METRNL, RAB5C, CTSL, PXN, NABP1, ARHGAP22, CHI3L1, PROC, EPHX4, SGK1, DUSP7, RAC2, IER5L, ATP6V0A1, PPARD, PNO1, TLR1, PLXDC2, GRINA, SPOCD1, RFX2, CLN8, SRPX2, CCL21, MMP19, PLEKHO1, ACTR1B, BICD1, UAP1L1, TG, NFIL3, CACNA1E, PIM1, ATP5ME, RAB40B, NLRC5, IDS, MAP3K7CL, RIT1, PRDX1, COPRS, GBP2, MAF, ASPHD1, DYSF, IFNAR1, DOCK3, ADAM8, LONRF3, GPR3, PLEK, DMWD, OAS1, SEMA4F, DISP1, TMT1A, TRA, MRPS6, MYL10, ADARB1, FGR, SBDS, RGS13, GFOD1, PDLIM7, RENBP, ZNF385D, LOXL3, DYNLT3, CYTIP, TESK2, GYPC, CD55, GLIPR2, DUSP2, REP15, ATP6V0D1, ARHGAP18, S100A4, MGAT1, GALE, ATP1B1, CYSTM1, FXYD5, KPNA4, CHST7, COL4A2, SYNJ2, RPS6KA1, KCNJ2, TPST1, BAALC, CSF1R, SLCO2B1, SERPINE2, RCVRN, BAMBI, IFIH1, ARID5B, CMTM3, DAD1, RGS1, FRMD4A, SUN2, ZBTB46, MPV17, THBS2, IAH1, LAT, CDH23, CKLF, TNFRSF12A, ABCC10, WDR1, PRR5L, TRIM8, HMOX1, TBC1D10C, AHNAK2, OSBPL11, TWF2, SLC15A3, MYO9B, BCL2A1, HSD3B7, SLC12A8, HEBP1, CCPG1, SSBP3, MAFB, GPC3, LGALS9, HIPK2, TRIB1, ADORA3, OSBPL8, MAPRE3, VPS37B, ARAP3, MFSD12, RPTOR, MYO1B, ADGRE2, ABCB1, LIMK1, KCTD13, TIMP1, XKRX, SDC2, ERMP1, BCLAF3, GCNA, OSBPL3, VAC14, UBALD2, TIPE3, PALLD, ITM2B, ALCAM, PKM, MYO1E, TREM2, ALOX5AP, PTPRG, RIN2, ARHGAP10, SLC45A3, TUBGCP2, ADORA2B, HSPA4, PMFBP1, CD68, ANXA2, FYTTD1, SLC20A1, TEX9, SMIM14, SWT1, CD72, THTPA, KRT75, ABHD6, CCND1, NLRP12, NPTX1, ATF5, UCN2, EVL, MYOZ1, TREML1, DIRAS2, TNFSF14, JAG1, KCTD2, FYN, NRSN1, MTSS1, PRDM1, SHB, NOMO2, VOPP1, RUBCN, CPEB1, CTSH, SIRPA, GDF15, AFAP1, BAG3, MLLT11, CLIP2, PLXNA1, XIAP, PTGDS, CSRP1, DRAP1, SGPP1, SLC41A2

Column: 41375_2019_659_MOESM2_ESM.xlsx-Table_S4-Unnamed_1
Caption: gene [11]. Prior to use, uniform library sgRNA representation and complexity was confirmed (Fig. **S1**)  Supplementary Tables
Genes (707): PARP8, CABLES2, SFRP1, PRIM1, RPA1, CNFN, CRABP1, CCR2, PANK2, KIAA1328, DGKG, ATAD5, ALAD, GPD1L, MDC1, LMBR1, GINS4, RCAN3, NCAPD3, ZNF181, ARHGEF17, ALDH6A1, CLTCL1, DSCC1, CTNNBIP1, TMEM50B, SYCE2, LDHD, THOC3, PKP4, NECAB2, CBX4, SRGN, CXCR2, FIRRM, SCAMP5, DNAJC5B, ANKZF1, CENPO, TFAP2E, SULT1A3, RET, DDB2, STMN1, BST1, ZCCHC17, KLHL3, CASP1, MTMR4, GNG4, ASF1B, CEACAM6, RBM4B, TGM5, ANAPC11, CDC45, ALYREF, ZNF266, SPC25, NUDT8, RASGRP4, EXOSC8, CD244, EHBP1, FOXE1, SPAG5, NOD2, TET1, CENPT, ORC1, AK2, CENPL, CHTF18, HEYL, ATP23, RAB33A, IRF8, SLC7A1, AARS1, LPCAT1, HSD11B1, CLEC3B, SNRPF, PCNA, DSN1, ZNF280D, PTPRN2, GNB5, CTPS2, RFC3, VMA22, TIPIN, CLEC11A, SERPINB2, SULT2B1, KLF11, FPR2, PLAGL2, MKI67, HPS4, HAUS4, SLC16A9, COPG2, PPP2R3B, KIRREL2, TRIM45, PRPS2, PLEKHH3, CENPA, PHLDB3, IRX5, DCLRE1B, PASK, H2AJ, ADGRA2, PHF12, LGALS12, ADIPOR2, RAB26, SARM1, HIVEP2, NME4, MRPL11, COLGALT2, MAST1, ACYP1, LRRC45, CSNK1G1, MNX1, PYCARD, SORD, CDCA7L, BCL9, AURKA, DDHD2, PRKCQ, IDH1, NSD2, CCHCR1, POLE2, TTLL5, MRPL16, CCL28, PHLPP1, PDAP1, PPP1R21, CHAF1B, TRIOBP, CBS, SCMH1, SLC22A5, TEDC1, PSTPIP2, BCORL1, BUB3, CEP76, AJAP1, CENPP, RIC8B, SLC2A9, UHRF1, PTK7, ACACB, NUDT6, GNA14, SLC25A28, CDA, DDT, IMPA2, SEMA4A, ZNF544, COX15, TPX2, KIF17, NKX2-2, DCAF12, DCAF12L1, TMSB15A, PRICKLE1, SLC25A13, DEPDC5, PLAC8, MT3, POLH, SLFNL1, TCF3, FEN1, ZNF823, MAD2L1, STAR, SKP2, PRKAG2, FAM24B, AK3, KIF24, PGK1, FRMPD3, NOLC1, TYMS, FBXO43, PRCP, TWIST1, KIF2C, FANCI, ARHGEF25, SLC25A35, UBE2T, ESPL1, PRPF4, CCNB2, CPOX, ZWINT, ADSS1, TRMT10B, PM20D2, RANBP1, VDAC3, TMEM9, EXO1, PRG2, HADH, STXBP6, PPA2, PCLAF, METTL27, EZH2, PTPRF, FAM124B, BNIP3, SLC2A4RG, H2AZ1, PRTN3, RAD54L, LRR1, LRP5, LGALS4, HENMT1, DBNDD2, IRX3, ATP5IF1, MSRB3, PAN2, COL9A3, RASGRP2, ZBTB5, SPIN4, QRFPR, MTFR2, SIRAL2, AFG1L, RAD51, PRSS16, SAP130, AKTIP, KLK10, EPPK1, TMEM266, ZNF69, CDCA8, PARL, SLC2A5, NMNAT3, ZNF530, HOXA10, PCID2, NKX3-2, TFIP11, FADS2, ZNF239, LST1, BABAM2, MPPE1, HJURP, RASSF2, CDK2, PATZ1, CENPN, HCK, PLCD1, WDR91, RCCD1, DIPK1B, FZD2, ZDHHC11, EZR, SLC44A4, CD38, MORC4, PGM1, INTS7, ODF2, SLC75A1, ASCC1, S100PBP, NAAA, ACACA, SNX20, TFDP1, TNFAIP2, CPM, CENPH, P2RY2, SLC44A1, UIMC1, TLCD3B, BMP8A, SKA3, MXI1, DIS3L, ZNF473, MCM2, WDFY2, RFC5, SAAL1, TDP1, RECQL4, SPAG4, IZUMO2, MCM4, RIMKLA, PRDM8, RCC1, GPR63, GMNN, MIS18A, ITPR3, MXD3, KYAT3, NOD1, RHBDL1, YY1AP1, IMMP2L, MCM10, WLS, FBXO4, LSS, RFC4, DROSHA, RBBP7, CRACR2B, RMI2, IFT25, GGA2, GPHRB, ZNF211, PDK3, THBS4, C12orf75, PLAAT4, RUSC1, JADE3, DEPTOR, KIF4A, SIRPB1, DTL, WDR76, RFWD3, EPHX2, TIFA, DRC4, CACNA2D3, CDKN2D, ATRIP, PAAF1, SKIDA1, SAC3D1, COL8A2, B3GALT4, IL1RAP, RPA3, WEE1, TIMELESS, PIWIL4, ACKR2, PGBD2, PLEKHG3, SLC51A, NUP62, ST3GAL3, NLRP3, ANKLE1, SSRP1, ITGB3BP, MYCBP, FGFR3, KLK1, PECR, HDAC6, MCM3, ATL1, OIP5, CDT1, CDCA7, SLC35F1, PDHA1, CLMB, APOBEC3B, GPX7, SUMO3, ING5, MYORG, SNX5, NOL9, AAMDC, ERH, SFMBT1, GAREM2, CDKN2C, LIN7A, SPIB, H1-5, BUD13, METTL21A, PXMP2, ANP32B, LSM3, VAV2, TLCD1, SLBP, IFT88, ALDOC, UNG, NRM, ZNF586, KLHL23, XK, HYI, YWHAH, SACK1D, SUSD1, SIGLEC12, ZNF101, EGLN1, MMS22L, FCGR2A, MRPL33, PAQR4, POLR1E, DERL3, RAC3, SF3A3, CGREF1, GINS2, ZSCAN31, GSTM3, IPO9, ACSBG2, HEATR6, INPP5A, LMTK3, HAUS8, ARHGAP19, MLLT10, ZNF695, PML, DENND1A, ATPAF1, MYB, HCN3, CD19, SLC7A2, TCEAL3, CERK, BLVRA, POLE, GTSE1, ZMYND12, MED20, ERCC6L, RAD1, NCALD, NUDT16, MYLIP, DHRS9, LRRC42, APOBEC3H, HSPA14, GPR18, ZNF519, RFFL, CRIP1, ZNF274, ARNT, TPI1, CSPG5, CTNNA2, KLC1, KCNS1, ARHGEF39, CCDC136, CIT, CXCR4, ANAPC16, MS4A3, NSMCE4A, NENF, SKA1, MRPS33, DPYSL4, HEBP2, ZNF630, GPRASP3, BEGAIN, MED30, SLC27A2, EVI5, SFXN1, ODAD3, TMEM18, ZC3H12B, HYAL3, YPEL2, CDKN2A, CTDSPL, BEX5, MAP4K1, ACTA2, LMNB2, ZDHHC19, LETMD1, PRSS57, EAF2, CDCA4, ECH1, SLAIN1, PHYH, PPIH, PEBP1, SYNGR1, BDH1, PRRX2, BCL7C, FAM241B, ANKRD35, IGSF3, CFAP20, GFI1, ZC3HAV1, OCRL, HDAC1, SOX3, SLC25A37, CREB3L4, TOP1MT, SCD, SIVA1, RNASE2, MOCOS, MMAB, PRIM2, CBX7, KATNA1, SOX18, PPP1R27, JADE2, CD70, RNF212, RGMA, LGMN, CDC25C, BMP8B, PHKA2, ARHGEF10, EME1, TLE1, RAX, OLIG1, TNFSF13B, CKS1B, GPT2, DZANK1, FAAP24, GPRASP2, UBTF, CNTNAP3, DUT, NIPAL3, ANAPC5, CCNE1, ACTL6A, ANKRD37, TTF2, P2RY8, FIBCD1, PRKCZ, C9orf40, TCFL5, CHEK1, NIF3L1, CSF3R, ALG10, DNAJC9, ZNF395, TMEM116, ITGA2B, CHAF1A, LSM5, QNG1, B4GALT2, TCF19, STARD7, GSDMB, PACSIN3, RACGAP1, HYLS1, RAF1, SPATA33, SPMIP8, PSAT1, TRIM25, MS4A6A, SIGIRR, GJC1, KIF20A, SESN3, CYP2J2, GTF2IRD2, ZNF93, RALGPS1, ASAH1, LRRC26, ZNF256, IMPDH2, ROBO3, SREBF1, CBX1, H2AZ2, DMRTA2, MSH5, ENOSF1, FANCD2, PLCG1, TESMIN, TACC3, CCDC34, MCM7, IGF1R, ANXA8L1, SNRPN, NUP37, TRG, NAPSA, TUFT1, SAPCD2, NUP85, GPATCH1, TRIP13, TMEM106C, TGM4, RNF157, MSRB2, DERA, GTSF1, E2F2, OXCT2, RNF175, HK3, SNRNP40, RNLS, NUP210, TK1, KBTBD11, ZNF442, PAQR8, PARP2, INCENP, TICRR, IMMP1L, BRI3BP, FSTL3, GAS6, PAXIP1, ITPKA, RAD51C, HSPA2, HIC2, UBR7, RILPL2, FKBP5, BCL11A, LRRC34, MLH1, RCOR2, NAGA, PEX11A, SYT15, TMEM97, JADE1, H1-10, SYK, C4orf46, AIG1, PDLIM1, CEP72, GRB2, NTNG2, FOXM1, STPG1, BCL11B, LAMP5, SFI1, FBLN1, PREX1, TMOD1, COCH, NMT2, CHST4
